Gene lists read by software from the paper's tables and supplementary files (Rummagene). Names were converted to human gene symbols, whatever the organism studied; row order is not kept.

Genes (27): CA3, TCAP, MYL2, MYH1, PYGM, TNNT3, ATP2A1, MYL11, MB, NRAP, CKM, TNNC1, TNNT1, STAC3, MYBPC1, TNNI2, SLN, KLHL41, ACTN2, ACTA1, COX6A2, TNNC2, ENO3, EEF1A2, MYOZ1, MYL1, MYH7
Column: ADVS-13-e09964-s001.xlsx-Sheet1-Muscle_Genes

Genes (9): GFAP, MT3, TMEM59L, SNAP25, FBXL16, KIF5A, EEF1A2, CAMK2A, SNCB
Column: ADVS-13-e09964-s001.xlsx-Sheet1-Neuronal_Genes

Genes (26): SPRR3, SPRR1A, S100A16, IL1RN, RHCG, KRT4, CRNN, ANXA1, SPRR2A, FABP5, CNFN, SFN, SPRR1B, KRT5, MAL, TGM3, S100A8, AQP3, CSTB, LY6D, CSTA, KRT6A, S100A14, LYPD3, S100A9, KRT13
Column: ADVS-13-e09964-s001.xlsx-Sheet1-Esophageal_Genes

Genes (5): SOX2, NANOG, KLF4, POU5F1, MYC
Column: ADVS-13-e09964-s002.xlsx-Sheet1-Yamanka_Factors

Genes (11): HOXA9, HOXA4, HOXA2, HOXA10, HOXA6, HOXA5, HOXA11, HOXA7, HOXA1, HOXA3, HOXA13
Column: ADVS-13-e09964-s002.xlsx-Sheet1-HOXA_Genes

Genes (10): HOXB3, HOXB5, HOXB13, HOXB1, HOXB7, HOXB8, HOXB9, HOXB4, HOXB6, HOXB2
Column: ADVS-13-e09964-s002.xlsx-Sheet1-HOXB_Genes

Genes (9): HOXC5, HOXC11, HOXC13, HOXC10, HOXC4, HOXC8, HOXC9, HOXC6, HOXC12
Column: ADVS-13-e09964-s002.xlsx-Sheet1-HOXC_Genes

Genes (9): HOXD1, HOXD11, HOXD13, HOXD12, HOXD8, HOXD10, HOXD9, HOXD4, HOXD3
Column: ADVS-13-e09964-s002.xlsx-Sheet1-HOXD_Genes

Genes (26): ZBTB7A, JUN, PAX6, MEF2C, NEUROG2, TP63, GATA4, EGR1, MYF5, MITF, POU3F2, ETS1, TFEB, MYOG, STAT3, GATA1, STAT1, SP1, NEUROD1, MYOD1, PAX7, FOS, GRHL3, ASCL1, SOX9, KLF1
Column: ADVS-13-e09964-s002.xlsx-Sheet1-Transcription_Factors

Genes (568): ERC1, HIP1, SRSF2, HLA-A, AXIN2, SMARCE1, APOBEC3B, ARID2, BUB1B, EIF4A2, PTPRK, CIITA, HERPUD1, ABL2, EBF1, NOTCH1, ITK, CBL, ATP1A1, YWHAE, TBL1XR1, STAT6, BRIP1, CBFA2T3, SLC45A3, PDGFRB, RHOH, MLLT11, SDHC, SDC4, SMARCD1, MSI2, MAP2K1, BAX, FUBP1, ACKR3, HSP90AA1, PTPN11, ROS1, KIT, FLT4, HMGA1, ETV5, BCL3, CALR, USP8, LRP1B, PTPN13, RABEP1, LASP1, MLLT1, EXT1, HOXD11, PLCG1, TCF7L2, NUP214, EWSR1, EML4, DROSHA, MYH9, AKT1, RAD21, QKI, XPO1, GOLGA5, KTN1, FIP1L1, PTCH1, SMO, BCR, MAP3K13, ATM, PRKAR1A, CCND2, ATR, CCND1, PHF6, MECOM, ERCC3, SYK, NCOR1, TSC1, TFE3, TRIP11, RAF1, LEF1, KDM5A, FOXL2, RARA, SH3GL1, PIM1, PDGFRA, KNL1, BCL6, ACSL3, NKX2-1, SS18, PAFAH1B2, CREB1, PDE4DIP, IRS4, NFKB2, SSX4, ZRSR2, TRIM24, CDK6, NUTM1, STRN, BCOR, CREBBP, TP53, MTCP1, SIX1, DDB2, IL7R, CDK4, RUNX1, TFG, PIK3R1, JAK2, SF3B1, POT1, HOXD13, H4C9, REL, TNFRSF14, ACVR2A, EXT2, NUP98, BARD1, DDX6, CHCHD7, CD274, TMPRSS2, SOX2, TNFAIP3, GATA1, CAMTA1, PRKACA, NFIB, STAG2, DNMT3A, JUN, CRLF2, SDHAF2, GATA3, XPC, IDH1, GNA11, MYB, ERBB4, CDKN1B, ERCC2, HNF1A, DDX3X, LMO1, GNAS, NUMA1, CBLB, AXIN1, KDM5C, CANT1, HSP90AB1, PAX5, NR4A3, AFF4, RAD51B, FLCN, MLH1, CRTC3, MRTFA, CDK12, FANCG, TCF3, POU2AF1, PPM1D, NSD1, NDRG1, CASP8, SUFU, FOXP1, IKZF1, GATA2, MAF, ATIC, KMT2A, NF2, LRIG3, PREX2, PRRX1, PBX1, NCOA1, EZR, STAT5B, MUTYH, H3C2, BIRC3, SMAD2, HEY1, ETV1, FOXO1, CDKN2C, FAT4, MYH11, WRN, IL21R, DDX10, CDH11, BCL9L, NUTM2B, BRD4, TOP1, RBM10, BAP1, OLIG2, GOPC, TSHR, MAX, CARS1, LPP, PRF1, ALK, DEK, FLI1, TSC2, BRCA2, LZTR1, PTPRT, CNBP, KMT2D, FUS, LATS1, BTG1, TPR, TPM3, POLE, MLLT3, HOXA11, BCL9, SALL4, NSD2, LMNA, RPL5, SOCS1, ZBTB16, RNF43, FGFR3, WWTR1, FOXO3, TAL2, NCOA4, POU5F1, IL2, H3-3A, TAF15, TRIM27, CD79A, NONO, ERCC4, MSH2, PIK3CA, CCDC6, MALT1, RUNX1T1, RHOA, TRIM33, TGFBR2, IDH2, DAXX, TMEM127, MDM2, TCL1A, SMAD3, IKBKB, BCL11A, ATF1, TP63, RB1, BLM, RAP1GDS1, CNTRL, KMT2C, WT1, RSPO3, TET2, HOXC11, ATRX, NT5C2, CRTC1, SSX1, TRAF7, COL2A1, CD74, MYCN, PRDM1, PAX8, ASPSCR1, WIF1, CCNE1, FGFR1, DICER1, PLAG1, CCND3, CCNB1IP1, SMARCB1, MSH6, HRAS, FOXA1, CDC73, SET, NSD3, PICALM, FSTL3, FBXW7, CDH1, KLF4, SETD2, SDHD, NTRK3, TET1, BCL11B, TPM4, FCRL4, PIK3CB, HNRNPA2B1, AKT2, MAPK1, FES, APC, KDM6A, H3-3B, PPFIBP1, NAB2, NFKBIE, MAFB, RBM15, HIF1A, TBX3, LYL1, BCORL1, MPL, KLK2, PAX3, TLX3, AR, TRRAP, NRG1, ASXL1, RSPO2, ETNK1, PHOX2B, ELL, CXCR4, PDCD1LG2, HOXA9, BRCA1, CIC, RMI2, CHD4, NIN, TENT5C, PRCC, HOXC13, FANCF, HLF, KDR, AFF3, MLF1, ZMYM2, PMS2, STK11, CREB3L1, NFE2L2, ABL1, PTPRB, NTRK1, DDIT3, RPL10, RANBP2, ETV4, SH2B3, PATZ1, MED12, FGFR2, SND1, CBFB, JAK1, FANCE, ELK4, USP6, TCF12, DDX5, MLLT6, PBRM1, ATP2B3, CSF3R, UBR5, CD79B, MITF, BRAF, BCL7A, BRD3, CTNNB1, BTK, NRAS, CARD11, P2RY8, FLT3, ZFHX3, FANCD2, XPA, MLLT10, BCL10, ZNF384, MYC, EPS15, CEP43, ETV6, ERCC5, RNF213, ERBB2, CACNA1D, SETBP1, RAC1, KRAS, B2M, KAT6B, IRF4, SLC34A2, ARHGAP26, AFF1, ARID1B, SUZ12, PTK6, CUX1, LMO2, CHEK2, NFATC2, IL6ST, ERG, KAT6A, PALB2, TNFRSF17, PAX7, EGFR, MAP2K4, CBLC, ERBB3, NBN, POLQ, SBDS, EP300, CDKN2A, FEV, MN1, NOTCH2, RPL22, TFEB, GAS7, FBXO11, MAML2, CTCF, CEBPA, PSIP1, LCK, MSN, MYD88, STAT3, U2AF1, SMARCA4, FAS, VHL, RET, DNM2, COL1A1, MDM4, MAP3K1, MAP2K2, PPARG, SRSF3, ELF4, MTOR, DCTN1, MYO5A, PCM1, PER1, ZNF331, ESR1, EIF3E, LATS2, HMGA2, SPEN, SS18L1, CDX2, PTPRC, RPN1, PTEN, GRIN2A, PPP2R1A, KDSR, DNAJB1, WAS, SDHA, BCL2, KEAP1, EZH2, CYLD, ARNT, NCOR2, RECQL4, FHIT, NF1, FCGR2B, FAT1, TLX1, MYCL, SRC, ZNF521, HOXA13, MET, JAK3, SDHB, SFPQ, PDGFB, TCEA1, PML, NCOA2, SPOP, KCNJ5, PPP6C, NUTM2D, ACVR1, ARHGEF12, SFRP4, BMPR1A, SMAD4, EPAS1, NPM1, CLTC, DDR2, FANCA, KIF5B, MYOD1, TERT, CNOT3, GNAQ, FH, KLF6, AMER1, HOOK3, FGFR4, CLIP1, STIL, CREB3L2, MEN1, GPHN, GPC3, POLD1, TAL1, FANCC, MUC1, PRDM16, LIFR, CLTCL1, ARID1A, AFDN, FOXO4, ABI1
Column: ADVS-13-e09964-s003.xlsx-Pan-mutation_data_from_Rosetta-Unnamed_0

Genes (185): ERBB2, GPNMB, H3Y2, ASIC5, ERBB3, PAN3, AXIN2, TFRC, TBC1D8, SAP130, RET, TAP1, MAP3K1, MLH1, CTNND1, FAT4, PRDM2, PIK3CA, PDE4DIP, STAG1, FGFR2, BAX, TOP2B, FKBP9, MGA, GNAS, ASXL2, AXIN1, SETD1B, B2M, EIF2B3, PRKCB, RGS7, WNK2, NCOA1, SACK1B, CD58, WFDC1, NBEA, NLRC5, PWWP2A, PPP6C, RAF1, PCBP1, OLIG2, GTF2IRD2, TADA2A, ZBTB7A, FBXW7, LMTK3, BCL9L, LCP1, ELF3, UBR5, NF1, FAT3, CAAP1, GOLGA5, ACVR1B, RUNX1T1, SMARCB1, BTRC, SMAD2, ARID1B, FBN1, TET2, PRKAG1, ANKRD28, TGFBR1, MET, KRAS, GATA6, RB1, MTOR, PLXNB2, PIK3R1, SMAD3, IRF1, CREBBP, PTEN, APC, BIRC6, DUSP16, CNTNAP2, IL7R, KMT2C, AKAP9, USP36, MLF1, POPDC3, ARID2, ARID1A, CASP8, CDK12, ATM, TCF12, ACVR2A, BCL9, TRIM24, TGFBR2, PTPN11, GNAQ, ZNF787, CCR7, SLC7A9, AMER1, XPO1, HLA-C, CHD4, RBM10, EPHA3, KLF5, SUZ12, ANKRD11, FOXP1, TBX3, DNMT3A, RASA1, TBK1, ALK, TAF15, TCF3, TGIF1, BCOR, PPP2R3B, TCF7L2, CDKN1C, TOP1, BMPR2, ROBO2, RASGRF1, MAP2K4, THEMIS, HLA-A, RPL5, IDH1, AR, MAP3K21, MMP16, SRSF6, ZFP36L2, LIMK2, BRAF, CCND3, ZC3H4, POLG, PRDM16, JUN, ERBB4, AKT1, CTNNB1, CDKN2A, ASXL1, ZC3H13, POLE, CDKN1B, HLA-B, NEDD9, KMT2B, RNF43, TPTE, CUL4A, SMAD4, MYO10, MAP2K1, MSH2, ZNRF3, SIN3A, TP53, FUS, METTL21C, PLK1, TAP2, MITF, FHIT, TSC1, MAP2K7, TNRC6B, SOX9, RGS12, CLUH, NR4A3, NIN, NRAS, RUNX1
Column: ADVS-13-e09964-s003.xlsx-CRC_Data_from_Cornish_et_al-Gene

Paper: PMC12866840
